Paper: PMC11242703
Gene lists read by software from the paper's tables and supplementary files (Rummagene). Names were converted to human gene symbols, whatever the organism studied; row order is not kept.

Column: ijms-25-07272.nxml-Table_2-Gene
Genes (10): CXCL8, NFKB1, IRF5, CD163, IL1B, STAT6, STAT1, MRC1, TNF, SOCS1
